Paper: PMC10950800
Source: Rummagene, which extracts columns of genes from supplementary tables. Genes are given as human symbols even where the study used another organism, and not in the table's order.

Column: mmc1.docx-4-Table_S5_Potentially_actionable_drug_targets_in_HCC_patients
Genes (32): CDK12 MTOR MAP2K1 EGFR FGFR4 HRAS TSC1 ATM CDK4 FGFR2 MET ERCC2 PDGFRA KRAS ESR1 BRCA2 PIK3CA ERBB2 NF1 MDM2 IDH1 NTRK1 PTEN STK11 NRAS FGF19 FGFR1 AKT1 ARID1A TSC2 CDKN2A BRAF
